Paper: PMC11102988
Gene lists read by software from the paper's tables and supplementary files (Rummagene). Names were converted to human gene symbols, whatever the organism studied; row order is not kept.

Column: Table1.XLSX-GeneCards-SearchResults-5-Gene_Symbol
Genes (100): JAK1, STAT1, SYK, IL6, IL33, OTULIN, NOS2, INS, IL4, IRF5, SELE, CD40LG, IL1R1, CSF2, PRTN3, AKT1, TNF, NLRP3, IRAK1, IL1A, PTGS2, HMOX1, SPP1, VCAM1, IL10, ADA2, SAA1, IL17A, MMP1, IL10RA, IKBKG, CRP, HLA-DRB1, ITGAM, ALB, CASP1, RELA, NFKBIA, IL12A, IL5, PDCD1, MYD88, CTLA4, CCR5, TLR3, CCL2, MMP9, FAS, ELANE, RIPK1, ADIPOQ, PPARG, ITGB2, PSTPIP1, LEP, STAT4, FOXP3, TLR7, IFNG, PTPN22, STAT3, IL18, PLG, CCL5, S100A9, TNFRSF1A, IL1RN, IL13, NOD2, RETN, HMGB1, CHI3L1, TGFB1, NFKB1, AGER, CXCL10, IL23R, APOE, CCR1, IL2, ILRUN, C4A, STING1, ICAM1, HLA-B, TLR2, TLR4, TNFAIP3, IL37, CFTR, CXCL8, MEFV, CCL11, FASLG, RNASE3, MIF, MPO, SELP, LTA, IL1B
